Paper: PMC11491774
Gene lists read by software from the paper's tables and supplementary files (Rummagene). Names were converted to human gene symbols, whatever the organism studied; row order is not kept.

Column: zr-45-1073-S1.pdf-0-Unnamed_0
Genes (8): CCDC146 MET PERM1 RAPGEF4 RELN SLC26A4 SPHK2 XIRP2
